Paper: PMC7606941
Source: Rummagene, which extracts columns of genes from supplementary tables. Genes are given as human symbols even where the study used another organism, and not in the table's order.

Column: fonc-10-579692.nxml--Gene
Caption: 78 survival-associated dmCpG sites with P < 0.001 were identified, corresponding to 63 genes (**Table 1**)  The univariate Cox regression analysis of TCGA cohortB3GNT2ZSCAN23ESR1THRBEVX1SOX17SLC7A7TDRD1SYTL2RNF32FBXL21MRPS28SLC6A3CDK5R1PRSS27VSX1ANGPT1SELENBP1GRASPC7orf53LOC644649ZNF132C6orf174CALN1CACNA1BHOXD13TSPAN8ACTBL2LRRC3BGHSRKIF12TBX15SBNO2SPOCK1ALDH1A2SYCNT
Genes (29): VSX1 GLT1D1 SPRED2 SNCA HMGA2 FAM13A NUTF2 HOXD9 GRIA4 DEPTOR DAB2 SLC7A14 EIF4G3 CHAT VGLL4 CLIC4 ST6GAL1 PUS3 RALYL PLEKHF2 PKHD1 TBX15 ZSCAN23 RBM47 RGS17 NOD1 EVX1 OTX2 CHL1

Column: fonc-10-579692.nxml--Gene_1
Genes (35): ACTBL2 CACNA1B RNF32 MTCL3 SOX17 SLC6A3 SELENBP1 CDK5R1 EVX1 TDRD1 HOXD13 CALN1 ALDH1A2 ZNF132 SYTL2 TBXT ESR1 PRSS27 ZSCAN23 GHSR THRB TBX15 SYCN TSPAN8 SLC7A7 KIF12 SBNO2 LSMEM1 TAMALIN SPOCK1 LRRC3B ANGPT1 B3GNT2 MRPS28 VSX1
